Paper: PMC11317222
Gene lists read by software from the paper's tables and supplementary files (Rummagene). Names were converted to human gene symbols, whatever the organism studied; row order is not kept.

Column: v1.xml-Table_2-Type_of_regulation
Genes (6): FOXA2, HDAC1, HDAC2, PAX6, SOX2, SPDEF
